Paper: PMC10806268 (part 54 of 167)
Source: Rummagene, which extracts columns of genes from supplementary tables. Genes are given as human symbols even where the study used another organism, and not in the table's order.

Column: mmc5.xlsx-h_all_v2022_1_Hs_symbols-Unnamed_144
Genes (1347): AAAS, ABCA13, ABCA2, ABHD17A, ABL1, ABRAXAS1, ABRAXAS2, ACAT1, ACE, ACER1, ACP6, ACSF3, ACSL6, ACTL6B, ACTN1, ACVR2B, ADAM10, ADAM19, ADAM9, ADAMTS18, ADCY8, ADD1, ADD2, ADIPOQ, ADORA2A, ADRA1D, ADRA2C, ADRB2, AFF2, AFP, AGL, AGO2, AGO3, AGO4, AGPAT3, AGPAT5, AGTPBP1, AGTR1, AGTR2, AHSG, AIF1, AIG1, AJAP1, AK9, AKR1C3, AKR1D1, AKT1, AKT2, ALDH1A3, ALOX12B, ALOX15, ALX3, AMIGO1, AMOT, ANAPC11, ANAPC16, ANAPC2, ANG, ANKRD1, ANKRD54, ANXA1, AP1S1, AP2M1, APLP1, APOB, APOH, APOL1, APOL2, APP, APPL2, AQP9, ARAP3, ARHGAP1, ARHGAP35, ARHGEF2, ARID1A, ARID1B, ARL2BP, ARL3, ARMC2, ARPC4, ARPP19, ART4, ASB4, ASB5, ASB7, ASIC1, ASIC3, ASNSD1, ATAD5, ATF2, ATF6, ATM, ATOH8, ATP11B, ATP1B3, ATP5F1B, ATP5MC2, ATP6V1E1, ATP8A2, ATPSCKMT, AURKA, AVP, B3GALNT2, B3GNT7, B4GALT2, B4GALT5, BACE1, BAP1, BARHL2, BATF, BAX, BBOX1, BCAP31, BCAS3, BCL2A1, BCL9L, BEX3, BIRC3, BIRC5, BLM, BLOC1S2, BMAL2, BMF, BMI1, BMP5, BMP7, BMPR1A, BMPR2, BOD1L2, BPGM, BRAF, BRI3, BTG1, BTK, BTRC, BUB1B, C10orf90, C15orf62, C1QTNF1, C1RL, CA10, CACNA1I, CACNG2, CACNG5, CACNG7, CALHM3, CAMK2D, CANX, CAPN6, CAPZB, CARD16, CARMIL2, CAT, CATSPER3, CATSPERZ, CAV2, CAV3, CBFA2T3, CBL, CBX7, CCDC120, CCDC22, CCDC69, CCL18, CCL19, CCL24, CCL28, CCL3, CCL3L3, CCL5, CCN4, CCNK, CCR1, CCR3, CCR5, CD109, CD27, CD55, CD80, CD93, CDC25C, CDC37L1, CDC45, CDC7, CDH23, CDH24, CDK4, CDK5R1, CDK5RAP3, CDKL5, CDT1, CEACAM20, CELF4, CENPE, CENPI, CEP120, CFAP206, CFAP58, CFAP61, CFAP74, CFHR5, CFLAR, CH25H, CHKB, CHM, CHMP1A, CHMP3, CHMP4C, CHMP5, CHRNA10, CHRNA7, CIITA, CIRBP, CKS2, CLASP1, CLASP2, CLCN3, CLCN5, CLDN6, CLEC16A, CLEC4G, CLEC7A, CLOCK, CLPTM1L, CLSTN1, CLTCL1, CLU, CNBP, CNGA3, CNGB1, CNGB3, CNOT7, CNR1, CNR2, CNTN1, COL1A1, COL1A2, COMMD9, CORO1C, COX6A2, COX7A2L, CPAP, CPE, CPNE5, CPNE9, CPSF2, CRB2, CREB1, CREBBP, CRELD1, CREM, CRKL, CRTC1, CRY1, CRYBA2, CSF1R, CSF2, CSK, CSNK1G2, CSNK2A2, CSPG4, CSPP1, CSRP1, CSRP2, CTC1, CTIF, CTNNB1, CXCL1, CXCL12, CXCL8, CXCR2, CYBA, CYCS, CYLD, CYP21A2, CYP26C1, CYP2B6, CYP4F22, CYTH3, DAB2, DAB2IP, DACT2, DAG1, DAO, DAPK3, DAZL, DBH, DBN1, DCTN1, DDIT3, DDX25, DDX3X, DDX46, DDX60L, DEFB106B, DEFB118, DGKG, DHH, DHPS, DHX36, DHX9, DIO2, DISC1, DISP3, DKC1, DKK1, DLG1, DLG3, DLGAP4, DLL1, DLX1, DMPK, DNAAF8, DNAJB2, DNAJC19, DNMBP, DNPEP, DOCK1, DPM2, DRC4, DRD3, DRD4, DSN1, DUSP4, DUSP9, DVL1, DYDC1, DYNC2I1, DYNLL1, DYNLRB2, EBPL, ECPAS, ECT2, EDN1, EDNRB, EEF1A2, EEPD1, EFCAB7, EFNA2, EGF, EGFL6, EGFR, EGLN3, EGR2, EHMT1, EIF2AK3, EIF2B1, EIF4A3, EIF4G1, ELOVL2, EMB, EME2, ENG, ENPEP, ENPP4, EP300, EPB41L5, EPHA3, EPHB2, EPHB6, EPX, ERBB2, ERCC5, ERCC8, ERH, ERI1, ERP29, ESCO2, ESF1, EXOC4, EXOSC8, EXT1, EZH2, F2, F2R, FAIM, FAM3B, FAP, FASN, FBP1, FBXO10, FBXO25, FBXO32, FBXO5, FCHO1, FCRL3, FEV, FGD3, FGF10, FGF13, FGF18, FGF2, FGF21, FGF8, FGFR2, FGFR4, FKBP1B, FKTN, FLI1, FLII, FLRT1, FLT3, FNBP1, FOLR1, FOXD1, FOXE3, FOXO3, FOXP1, FOXP3, FRMD6, FSHB, FURIN, FYN, FZD5, FZD9, G6PC3, GABARAP, GABRA6, GALK1, GALNTL6, GAN, GAS2L3, GATA2, GATA3, GATA4, GBX2, GCC2, GCG, GCK, GDF3, GDF7, GDNF, GET1, GH2, GHRL, GHSR, GIGYF2, GIP, GJA4, GLRX, GLUD1, GNA14, GNAQ, GNG13, GNGT2, GNRH1, GOPC, GORASP1, GP5, GPC5, GPER1, GPHB5, GPI, GPR157, GPR27, GPR32, GPR68, GPRC5B, GPX1, GRB10, GRB2, GRB7, GRHL2, GRIN1, GRIN2A, GRIN2B, GRIPAP1, GRWD1, GSDMD, GSDME, GSN, GSPT1, GSR, GSTA1, GSTM2, GSTM4, GSTO1, GTF2H4, GTPBP8, GUCY1A1, GUCY2F, H2AC19, H2AX, H2AZ2, H2BC10, H2BC12, H2BC5, H3C1, H3C3, H4C2, H4C9, HCAR2, HCN3, HECTD1, HECW1, HELB, HELLS, HEMK2, HES3, HEY1, HGF, HIF1A, HIP1, HLA-DMA, HLA-DOA, HLA-DRA, HLA-DRB1, HLA-DRB5, HM13, HMCES, HMGB1, HMGCS2, HNRNPK, HOXA5, HOXA7, HOXB3, HOXD13, HOXD9, HPF1, HPSE2, HRAS, HROB, HSBP1, HSP90AA1, HSPA1A, HSPA5, HTR2A, HTR3D, HTR4, HYAL3, IAPP, ICOSLG, IFI27, IFI35, IFIH1, IFIT1, IFNA1, IFNA17, IFNA2, IFNG, IFNW1, IFT140, IFT20, IFT38, IGF1, IGF2, IGF2R, IGFBP1, IGFBP7, IHH, IK, IKBKE, IKBKG, IL10RA, IL17F, IL1A, IL1R1, IL1RAP, IL22RA2, IL27RA, IL2RA, IL2RG, IL34, IL4, IL7, INCENP, ING1, ING3, INHA, INS, IP6K1, IRAK1, IRS2, ISL1, ITGA3, ITGA8, ITGAX, ITGB1, ITGB2, ITGB3, ITPKB, ITPR1, ITPR2, JAK2, JDP2, JPH1, JPH2, JUN, JUP, KANK1, KCNA7, KCNB1, KCNC3, KCNE1, KCNF1, KCNH1, KCNJ8, KCNK16, KCNMB3, KCNMB4, KCNQ4, KCNQ5, KHDC3L, KIF15, KIF23, KIF25, KIFAP3, KITLG, KLF9, KLHL12, KLHL40, KMT2D, KPNB1, KRT19, KRT33A, KRT4, KRTAP26-1, KYNU, L3MBTL3, LAG3, LAMA5, LAMP2, LAMTOR2, LAPTM5, LARP1, LCAT, LDB1, LETM1, LGALS9, LIF, LIMK1, LLGL1, LLGL2, LMBRD1, LMNA, LMNB1, LMO3, LMTK1, LNPK, LOX, LPAR1, LPCAT1, LPIN2, LRP6, LRRFIP1, LXN, M6PR, MACO1, MAL, MALRD1, MAN2C1, MAP1LC3C, MAP2, MAP2K4, MAP2K5, MAP3K5, MAP3K7, MAP4, MAPK1, MAPK11, MAPK7, MAPK8IP1, MAPK9, MAPKBP1, MAPT, MARK1, MARVELD2, MCC, MCF2, MCHR2, MCM10, MCOLN1, MDK, MEAF6, MED24, MEF2C, MEGF10, METTL13, METTL3, MFAP2, MFAP4, MFF, MFGE8, MFSD2A, MGAT4B, MGLL, MIER3, MIS18BP1, MKKS, MLH1, MMP14, MMP2, MMP3, MMP7, MNDA, MNT, MON1A, MOS, MPC1L, MPST, MRC1, MRM1, MRPL22, MRPS24, MSH5, MT1E, MT2A, MT4, MTERF2, MTMR14, MTMR2, MTNR1A, MTNR1B, MTREX, MTSS1, MUSTN1, MVB12A, MYBBP1A, MYCBP2, MYH14, MYH8, MYL1, MYL3, MYO18B, MYO5A, MYOCD, MYOG, NALCN, NANOGP8, NBN, NCAPG2, NCAPH, NCK2, NCOA2, NDFIP1, NDST2, NDUFA10, NDUFA13, NDUFA8, NDUFC1, NDUFS1, NDUFS5, NDUFS6, NDUFV2, NEK11, NEO1, NETO1, NEUROD1, NF1, NFKB1, NGEF, NHERF1, NKX2-1, NKX2-2, NKX2-3, NKX2-6, NKX6-2, NLGN1, NLRP14, NLRP3, NLRP5, NLRP6, NLRP7, NLRP8, NME2, NNAT, NOC2L, NOL6, NOS1AP, NOTCH1, NOX1, NPHP3, NPPA, NPR1, NPY1R, NQO1, NR5A1, NRAP, NRN1L, NRP1, NRXN1, NRXN2, NSD1, NSMCE4A, NTN1, NTRK1, NTRK2, NTRK3, NTS, NTSR1, NUCLEOLIN, NUDT16, NUDT21, NUF2, NUP54, NUP85, NUP93, NUPR1, ODAD4, ODF2, OGT, ONECUT2, OPN1MW2, OR10A3, OR14C36, OR2B6, OR4B1, OR4C3, OR4S1, OR5F1, OR9I1, ORC1, OSBP, OSMR, OTOP1, OXT, OXTR, P2RY1, P2RY6, PABPC3, PAFAH1B1, PAG1, PAN3, PARD6A, PARK7, PAWR, PAX6, PBXIP1, PCDHGC4, PCK1, PCK2, PCSK5, PDCD10, PDCD5, PDGFB, PDGFC, PDGFD, PDGFRB, PDK2, PDPK1, PDS5A, PDXK, PEA15, PELI1, PELO, PERP, PEX13, PEX16, PFN2, PGAM5, PGK2, PHC1, PHLDA3, PHPT1, PICK1, PIGS, PIH1D1, PIK3CB, PIK3CD, PIK3R2, PIM1, PIN1, PINK1, PIP4P2, PITHD1, PKD2, PKHD1, PKIG, PKLR, PKNOX2, PLA2G2E, PLA2G3, PLAUR, PLCG2, PLEK2, PLEKHM2, PLIN5, PLOD1, PLOD3, PLPP3, PLSCR1, PLTP, PLXNA1, PLXNA3, PLXNB2, PNLDC1, PNPLA4, POLA1, POLD1, POLD4, POLDIP2, POLE, POLR1G, POLR2F, POPDC1, POR, POU4F1, POU4F2, PPIB, PPIL1, PPM1F, PPP1CA, PPP1R13L, PPP1R36, PPP1R3E, PPP1R9A, PPP2R2A, PPP2R5A, PPP3CA, PPP3CB, PPP3CC, PPP6R3, PPRC1, PRCD, PRDM14, PRDM9, PRDX1, PREPL, PRICKLE1, PRKACA, PRKAR1B, PRKAR2A, PRKCD, PRKCE, PRKCH, PRKCZ, PRKDC, PRLR, PRMT8, PRSS3, PRTN3, PSIP1, PSMA8, PSMB1, PSMB10, PSMB11, PSMB2, PSMB3, PSMB6, PSMB8, PSMD1, PSMD13, PSME1, PTGDR, PTGER4, PTH, PTK2, PTK2B, PTP4A1, PTPN2, PTPN6, PTPRC, PTPRJ, PTPRO, PTTG1, PTTG1IP, PUM1, PURB, PVR, PXN, PYGL, RAB15, RAB17, RAB1A, RAB21, RAB2B, RAB3A, RAB3B, RAB3IL1, RAB43, RAB5C, RAB8A, RAC2, RACGAP1, RAD23A, RAD54L2, RANBP2, RANBP9, RAPGEF6, RARS1, RASSF2, RASSF5, RB1, RB1CC1, RBBP5, RDX, RELB, RENBP, REST, RETREG1, RFFL, RGL2, RGN, RGS4, RHOA, RHOF, RHOG, RHOQ, RHOU, RIGI, RIMS1, RIOK3, RIPK1, RIPOR2, RNASE3, RND2, RNF10, RNF139, RNF168, RNF19B, RNF217, RNF38, RNF4, ROCK1, ROCK2, RPH3AL, RPL10A, RPL11, RPL12, RPL8, RPLP0, RPS27, RPS28, RPS3A, RPS6KA4, RPS6KC1, RPUSD3, RRAGD, RSL1D1, RUVBL1, RXRG, S100A12, S1PR1, SACM1L, SAG, SAMM50, SARNP, SATB2, SCARA5, SCD5, SCN5A, SCO2, SDC1, SDC4, SDHAF4, SEC24B, SEMA4A, SEMA6A, SEMG1, SEMG2, SERPINA3, SERPINB4, SERPINB8, SERPIND1, SERPINF1, SETD1A, SF3A1, SFN, SFRP1, SFRP2, SFXN4, SGK1, SH2D1B, SH3BP1, SH3GL2, SH3GLB1, SHANK3, SHB, SHC2, SHISA6, SHLD1, SHLD3, SHOX2, SHROOM3, SHTN1, SIGLEC1, SIK1, SIRT1, SIRT6, SIX1, SKA1, SLC12A1, SLC12A8, SLC17A5, SLC18A2, SLC19A1, SLC1A1, SLC1A4, SLC23A2, SLC25A12, SLC25A4, SLC26A3, SLC26A7, SLC27A1, SLC29A2, SLC2A10, SLC2A13, SLC2A8, SLC30A8, SLC35D3, SLC37A4, SLC38A2, SLC38A4, SLC38A6, SLC39A6, SLC41A1, SLC46A3, SLC5A6, SLC67A1, SLC6A1, SLC6A12, SLC6A19, SLC6A3, SLC6A5, SLC8A1, SLC9A1, SLCO1A2, SLIT2, SMAD3, SMARCC1, SMG6, SMO, SNAP23, SNCA, SNRPA, SNX10, SNX4, SOCS2, SOD1, SORL1, SOX11, SOX17, SOX6, SPAAR, SPC25, SPCS1, SPECC1L, SPG11, SPHK2, SPIRE2, SPNS2, SPON1, SPON2, SPP1, SPRED1, SQSTM1, SRC, SRF, SSB, SSH3, SSX1, ST3GAL3, ST3GAL4, STARD5, STAT5B, STAU2, STK24, STK32A, STOX1, STRA6, STS, STX2, STX7, SUCLG2, SURF1, SUV39H1, SUZ12, SYCN, SYK, SYT11, SYT17, SYT8, TACR3, TAF10, TAF12, TAF2, TAS2R30, TBC1D12, TBC1D13, TBC1D21, TBC1D22B, TBC1D2B, TBK1, TBX3, TBX6, TCAF2, TCF4, TCHH, TCIM, TDP1, TDRD1, TDRD6, TECRL, TEK, TELO2, TENT5C, TERB1, TERF2, TFAP2B, TFDP3, TFEB, TGFB1, TH, THAP7, THBS4, THEM4, THG1L, THOC5, THRAP3, THY1, TIAM1, TIFAB, TIGAR, TIPRL, TIRAP, TLE4, TLK2, TLN1, TLR3, TLR9, TM4SF5, TMBIM6, TMEM106A, TMEM38B, TMEM64, TMPRSS12, TMSB10, TNF, TNFAIP3, TNFRSF17, TNFRSF1B, TNFRSF21, TNFSF18, TNIK, TNNI3, TNNT1, TNNT2, TNR, TNXB, TP53, TP63, TRAF2, TRAF3, TREM2, TRIM21, TRIM46, TRIM5, TRIM6, TRIM68, TRIM75, TSHR, TSPAN8, TTC36, TTC8, TTLL7, TTYH1, TUBA3C, TUBB1, TUBB4A, TUBB8, TUBB8B, TWNK, TYMS, UBA52, UBB, UBC, UBE2C, UBE2D3, UBE2E1, UBQLN1, UFL1, UFSP2, UHMK1, UMOD, UNCX, UPF3B, UPK3A, UQCRH, UQCRHL, USP19, USP22, USP34, USP9X, VAMP3, VCL, VEGFD, VHL, VIL1, VILL, VIM, VIP, VIRMA, VMAC, VPREB1, VPS13B, VPS28, VPS37B, VPS45, VSIG4, VSTM2L, WASL, WBP4, WDR19, WDR82, WFDC3, WHAMM, WIZ, WNK4, WNT16, WNT4, WNT5A, WNT7A, WT1, WWTR1, XCL1, XG, XPNPEP1, XRCC4, XRN2, YARS2, YBX3, YIPF4, YTHDC2, YTHDF3, YWHAG, ZAP70, ZBTB7A, ZDHHC15, ZDHHC17, ZDHHC2, ZFP36, ZFP36L1, ZFYVE1, ZGRF1, ZHX1, ZHX2, ZIC1, ZNF217, ZNF322, ZNF480, ZNF544, ZNF684, ZNF780B, ZNF830, ZNHIT6, ZW10

Column: mmc5.xlsx-h_all_v2022_1_Hs_symbols-Unnamed_145
Genes (1316): AANAT, AAR2, AATF, ABCA1, ABCA12, ABCA13, ABCA4, ABCB11, ABCB5, ABCC2, ABHD17A, ABL1, ACACB, ACE2, ACKR2, ACOT4, ACTL6B, ACTN2, ACVR1C, ADAD2, ADAM17, ADAMTS19, ADAR, ADGRF1, ADH1B, ADO, ADORA1, ADRA1B, ADRB2, ADRB3, AGER, AGL, AGO3, AGT, AHCYL1, AIF1L, AK1, AK3, AKAP13, AKAP5, AKR1C4, AKT1, ALDH1A2, ALDH3B1, ALDOA, ALDOB, ALG6, ALKBH1, AMOTL1, ANAPC13, ANAPC2, ANGEL2, ANK2, ANKH, ANKLE1, ANKRD23, ANKS6, ANXA1, ANXA3, AP1B1, AP2S1, AP4S1, APC, APCS, APMAP, APOBEC1, APOC1, APOE, APOO, APP, AQP1, AQP3, ARHGAP19, ARHGAP35, ARHGAP40, ARHGEF26, ARID1B, ARID2, ARID5A, ARMC12, ARMCX3, ARPC1A, ARRB1, ASB6, ASB8, ASB9, ASPA, ASTL, ASXL1, ATAD5, ATF4, ATF6, ATG4B, ATOH7, ATP13A2, ATP1A1, ATP1A3, ATP1B1, ATP1B4, ATP2A2, ATP2B4, ATP5MC3, ATP6V0B, ATP6V0E2, ATRNL1, ATRX, AUNIP, AURKA, AURKB, AVPR1A, AZGP1, B4GALNT2, B4GALT4, B4GALT7, BABAM2, BACE1, BAD, BAIAP3, BATF3, BCL11A, BCL11B, BCL2L1, BCL6, BDNF, BICRAL, BLNK, BLOC1S3, BMAL1, BMP2, BMP6, BMP8B, BNC2, BRCA1, BRD1, BRD7, BTBD18, BTD, BTG2, C11orf65, C1QTNF3, CA2, CABP1, CABYR, CACNA1F, CACNA1H, CACNG4, CACNG6, CADM1, CALR, CAMK2A, CAMSAP1, CAMSAP2, CANX, CAPG, CAPN7, CARD16, CARD9, CASP3, CASQ2, CAT, CBARP, CCDC38, CCDC78, CCDC88A, CCDC88B, CCL19, CCL28, CCL3L1, CCN1, CCN6, CCNQ, CCNT2, CCR2, CCR6, CCR7, CCS, CD19, CD28, CD300A, CD33, CD36, CD38, CD4, CD70, CD86, CDC27, CDC45, CDH22, CDK19, CDK5RAP2, CDKN1A, CEACAM1, CEMIP, CENPA, CENPP, CENPT, CEP76, CFD, CH25H, CHCHD4, CHD7, CHEK2, CHMP1A, CHMP4A, CHRNB3, CHUK, CIITA, CILP, CLCN2, CLCN4, CLCN6, CLDN2, CLEC14A, CLEC3B, CLEC4E, CLIC4, CLN3, CLN6, CLPS, CLSTN2, CLU, CMC4, CMTR1, CNBP, CNGA1, CNGA4, CNOT6L, CNOT7, CNTF, CNTNAP1, CNTNAP2, CNTROB, COL5A3, COL6A2, COPG2, COPS5, COX14, COX6A1, COX6B1, CPLX3, CPSF3, CPTP, CR1, CREG1, CRELD2, CRH, CRHBP, CRTC1, CRY1, CRYBA4, CSF1R, CSF2, CSK, CSNK1G1, CSNK2A1, CSNK2B, CSRP2, CSRP3, CTNNB1, CTNS, CUL3, CX3CL1, CXCL16, CXCL2, CXCR1, CXXC1, CYBB, CYGB, CYLD, CYP1A1, CYP1B1, CYP2C19, CYSLTR2, CYSTM1, CYTH2, CYTH3, DAB1, DAG1, DAPK1, DBH, DCHS1, DCK, DCN, DCTN1, DDX17, DEFB103A, DERL1, DFFA, DGKH, DGKQ, DHX36, DHX9, DIAPH1, DIS3, DKKL1, DLG1, DLG2, DLG4, DLX2, DMD, DNAAF4, DNAH2, DNAH3, DND1, DNM2, DNMBP, DOCK9, DPH3, DPM3, DRAM1, DRC2, DRD1, DRP2, DSCAM, DTX1, DUSP1, DUSP22, DUSP26, DVL1, DXO, DYNLRB1, DYNLT1, DYRK1A, DZIP1, E2F1, ECT2, EDN1, EDN2, EEF2, EEF2K, EFNA1, EFNB1, EGFR, EGLN1, EGLN3, EGR3, EHBP1, EIF2S3, EIF2S3B, ELOVL3, ELOVL7, EMC4, ENAH, ENC1, ENO1, ENPP7, ENY2, EOMES, EPAS1, EPB41L5, EPHA4, EPHB3, EPHX1, EPN2, EPS8L2, ERBB2, ERBB3, ERBB4, ERCC6, ERMAP, ETF1, ETFBKMT, ETS1, ETV1, EVI5L, EXOSC9, EZH2, F11R, F2R, F2RL1, F3, F5, FAM20C, FBF1, FBXL12, FBXL22, FBXO24, FBXO38, FBXO4, FBXO7, FBXW11, FCER1G, FCER2, FCGR2B, FCN3, FFAR4, FGD5, FGF1, FGF20, FGF23, FGF8, FGF9, FGFR2, FGFR4, FGR, FHDC1, FICD, FIG4, FIGNL1, FIS1, FKTN, FLII, FLNA, FLNC, FLVCR1, FMC1, FOLR1, FOXJ1, FOXK2, FOXO1, FOXO3, FOXP1, FOXP3, FRMPD1, FSTL4, FUZ, FZD4, GABARAPL2, GABBR1, GABRB2, GABRR3, GAL, GALK2, GAS2L3, GATA3, GCG, GCSH, GDE1, GDF2, GDF9, GFPT1, GFRAL, GHR, GHRL, GINS3, GJA1, GK2, GKN2, GLI1, GLUD2, GLUL, GNA13, GNAO1, GNAT3, GNB1, GNB2, GNB4, GNE, GNGT2, GNL3, GOLGA7, GOLGB1, GP9, GPBAR1, GPER1, GPLD1, GPR101, GPRC5B, GPSM2, GRB14, GRB2, GREM1, GRIN2A, GRIN2C, GRIP1, GRN, GSK3A, GSS, GUCY2D, H1-0, H2AC18, H2AZ1, H3C10, H3C8, H4C1, H4C15, H4C8, H4C9, HAS2, HCN1, HDX, HEBP1, HECW2, HELT, HEMK2, HERC1, HES1, HID1, HIPK2, HJURP, HLA-DMB, HLA-DOB, HLA-DRB1, HLA-DRB3, HLA-E, HMGB2, HMSD, HNRNPC, HNRNPD, HNRNPL, HNRNPU, HOOK3, HOPX, HOXB9, HOXD10, HPN, HPS1, HRG, HSF1, HSF5, HSP90AB1, HSPA1A, HSPA1B, HSPA8, HSPB1, HTR2B, HTR3C, HYAL2, HYAL3, IBSP, ICA1, ICOSLG, IDH1, IFIT1, IFIT3, IFNA21, IFNA4, IFNG, IFT20, IFT74, IGF1R, IHH, IL12A, IL16, IL1A, IL1B, IL2, IL20, IL20RB, IL2RB, IL2RG, IL34, IL4R, IL7R, INCENP, ING2, INHA, INHBA, INO80, INPP4B, INPP5K, IP6K3, IQGAP1, IQGAP3, IRF3, IRGM, IRS2, IRX2, ITGA4, ITGA6, ITGB1, ITGB1BP1, ITGB3, ITGB3BP, ITIH1, ITM2A, ITPKA, ITPKB, ITPR2, ITPR3, ITSN1, JCHAIN, JPH2, JSRP1, JTB, JUNB, KANK1, KARS1, KAT2A, KCNA10, KCNAB1, KCNAB3, KCNC2, KCNC4, KCNG1, KCNH5, KCNJ11, KCNJ12, KCNK6, KCNV1, KCTD5, KDM7A, KDR, KHDC3L, KHSRP, KIAA0586, KICS2, KIF14, KIF18B, KIF22, KIF2B, KIF9, KISS1R, KLC3, KLHDC3, KLK3, KLK9, KMT2A, KMT2B, KPNA1, KREMEN2, KRT33B, KRT5, KRTAP5-5, KRTAP9-9, L3MBTL1, LACC1, LAMP1, LAMTOR3, LCK, LCP1, LDLR, LEF1, LEO1, LETMD1, LGMN, LHCGR, LIF, LIFR, LIG4, LILRA5, LIMD1, LIN28A, LIPF, LLGL1, LMO4, LPAR1, LPCAT2, LRAT, LRFN2, LRP5, LRRK2, LSM11, LTBP3, LZTS2, MACF1, MAGI2, MALL, MALRD1, MALSU1, MAN2A1, MAN2B1, MAP1B, MAP6, MAP9, MAPK13, MAPK3, MAPK9, MAPT, MASP1, MAT2A, MATR3, MBL2, MBTD1, MBTPS1, MCHR1, MCM8, MCMDC2, MCU, MDK, MDM2, MECP2, MEGF8, MELK, MET, MFAP4, MFSD1, MICAL1, MIF, MILR1, MLC1, MLLT11, MLNR, MME, MMP14, MMP15, MMP20, MMP3, MMP9, MOG, MOS, MOSPD2, MPDZ, MPPE1, MRE11, MRPS11, MRPS15, MSH2, MSN, MT1F, MT3, MTAP, MTMR4, MTMR8, MTNR1B, MTOR, MTPN, MTURN, MTUS1, MYL11, MYL4, MYO1G, MYO1H, NAA50, NACC2, NCF1, NCK2, NCOA1, NCOA3, NCOA5, NCOR2, NDE1, NDEL1, NDST3, NDUFAB1, NDUFB11, NDUFC2, NDUFS2, NDUFS6, NDUFS8, NECTIN2, NEDD9, NEK10, NEK7, NENF, NEUROD2, NEUROG1, NF1, NFKBIA, NGLY1, NINL, NKX2-3, NKX3-1, NKX6-1, NLGN1, NLK, NLRP2B, NLRP3, NLRP5, NME3, NMT2, NOG, NOP58, NOS2, NOTCH2, NOX1, NPC1L1, NPHS2, NPM1, NQO1, NR1D1, NRP1, NSG1, NSMCE3, NSUN2, NTRK2, NUAK1, NUDT21, NUDT7, NUMBL, NUP153, NUP155, OAS1, OCRL, OCSTAMP, OMD, OR10D3, OR10H4, OR1J4, OR2M7, OR2T34, OR4S1, OR4X2, OR51F1, OR9Q1, ORAI2, ORMDL1, OSBPL8, OSR1, OTOF, OTUD5, OXSR1, OXTR, P2RX2, P2RX4, P2RX7, P2RY6, P4HA2, PACSIN1, PACSIN3, PALLD, PAPSS1, PAQR7, PARP14, PAX2, PCBP1, PCBP4, PCDHGC5, PCSK2, PCSK9, PCYT1A, PDCD1LG2, PDE10A, PDE2A, PDE4D, PDE4DIP, PDGFA, PDGFRA, PDIA3, PDK3, PELI1, PER1, PHB2, PHC2, PHETA1, PHF8, PHIP, PIEZO2, PIGP, PIH1D1, PIK3C2A, PIK3CA, PIK3R1, PIK3R3, PIK3R4, PIK3R6, PIKFYVE, PIM1, PIN1, PIP4K2A, PIP4P1, PIP5K1C, PKD1, PKD1L1, PKN1, PKP2, PLA2G10, PLA2G6, PLCB1, PLD1, PLEC, PLEKHA1, PLEKHG4, PLOD2, PLPPR1, PMAIP1, PMPCA, POFUT3, POLB, POLE, POLR1E, POLR2C, POLR2E, POLR2G, POU2F1, POU4F3, PPARA, PPARD, PPAT, PPIA, PPP1CA, PPP1R12C, PPP1R35, PPP1R3A, PPP2R2A, PPP2R5D, PPP2R5E, PPP3CA, PPP3CB, PPP3CC, PRCP, PRDM12, PRICKLE1, PRIM1, PRKAG2, PRKAR2A, PRKCH, PROM1, PRPF19, PRXL2C, PSEN1, PSMA2, PSMA5, PSMA7, PSMB7, PSMB8, PSMB9, PSMC2, PSMC3, PSMC3IP, PSMD10, PSMD13, PSME2, PSRC1, PTAFR, PTBP1, PTCD2, PTEN, PTGDR2, PTGDS, PTH1R, PTN, PTPN13, PTPN2, PTPRD, PTPRJ, PTPRR, PURA, PUS1, PXDN, PYGM, QRICH2, RAB13, RAB21, RAB27A, RAB3GAP1, RAB3GAP2, RAB5A, RAB8A, RABGAP1, RABGEF1, RAC1, RAC3, RACGAP1, RAD21, RAET1E, RALB, RANGRF, RAP1GAP2, RAPGEF2, RARA, RASAL2, RASGRF1, RASSF2, RB1CC1, RBM15, RBPJ, RBPJL, RBX1, RCOR2, RDX, REEP3, RELA, RELN, REV1, RFFL, RGL2, RGN, RGS8, RHOA, RHOBTB3, RHOT2, RHPN2, RIDA, RILP, RILPL1, RIMS2, RIMS3, RIPK2, RIPK3, RIPOR1, RNF138, RNF19A, RNF19B, RNF20, RNF220, RORA, RPA3, RPGRIP1L, RPH3A, RPL10L, RPL14, RPP30, RPS23, RPS27A, RPS29, RPS3, RPS4X, RPS6KA2, RPS6KB1, RPTOR, RRAGB, RRM2B, RSL1D1, RTN4R, RXFP4, S100A14, S100A7, SCAPER, SCARB1, SCG2, SCN3B, SCP2, SDC4, SDF4, SDHAF4, SEC13, SEMA3A, SEMA3D, SEMA3G, SEMA4G, SEMA5B, SEMG1, SEMG2, SENP2, SEPHS2, SERP1, SERPINB1, SERPINB9, SERPINE1, SERPINF2, SF3B5, SFRP1, SFRP2, SFXN4, SGPL1, SGSH, SH3BP1, SH3PXD2B, SH3RF2, SH3YL1, SHANK1, SHC1, SHH, SHISA5, SHROOM1, SHTN1, SIDT2, SIN3A, SINHCAF, SIRT1, SIRT2, SIRT6, SKA2, SKIC8, SKP1, SKP2, SLC10A1, SLC11A2, SLC12A2, SLC16A12, SLC18A3, SLC1A2, SLC1A5, SLC20A2, SLC22A12, SLC22A3, SLC23A1, SLC24A4, SLC25A10, SLC25A18, SLC25A21, SLC25A51, SLC26A6, SLC2A9, SLC30A8, SLC35B2, SLC35B4, SLC38A2, SLC38A5, SLC39A1, SLC39A4, SLC4A8, SLC5A6, SLC61A1, SLC6A13, SLC6A15, SLC6A18, SLC6A20, SLC6A4, SLC6A6, SLC9B2, SLFN11, SLIT2, SLIT3, SLITRK4, SMAD3, SMARCA5, SMARCC2, SMC5, SMCHD1, SMG1, SMO, SMPD3, SMYD1, SMYD2, SNAI2, SNAP25, SNCA, SNRPA1, SNX14, SNX22, SOCS3, SOCS7, SOD2, SOS1, SOST, SP1, SP140, SPAG8, SPHK1, SPINT1, SPP1, SRC, SRGAP2, SRGAP2C, SRI, SRRM2, SRSF6, ST18, ST3GAL3, STARD3, STAT1, STAT5B, STATH, STEAP3, STIMATE, STMN1, STMN2, STMP1, STOML1, STOML2, STRADB, STX12, STX1A, STXBP4, SUCLG1, SUN1, SUPT16H, SYAP1, SYMPK, SYNGAP1, SYNJ1, SYNJ2BP, SYT11, SYT7, TAB2, TAC3, TADA2A, TAF4, TANC1, TAOK1, TAOK2, TAP1, TAP2, TARBP1, TAS2R19, TBC1D8B, TBL1X, TBP, TBXAS1, TBXT, TCAF2, TCAP, TCIRG1, TCTN3, TDRP, TECPR1, TENT5B, TERF2, TESC, TEX14, TFAP2A, TFAP2D, TFIP11, TGFB1, THRB, THY1, TIAM1, TIE1, TIFAB, TIMM8A, TLR8, TMBIM6, TMC2, TMED6, TMEFF2, TMEM106A, TMEM150C, TMEM175, TMEM176B, TMEM41B, TMF1, TMOD3, TMOD4, TNF, TNFAIP2, TNFAIP3, TNFRSF1A, TNFRSF1B, TNFRSF8, TNFSF18, TNKS, TNKS2, TNNT1, TNNT2, TNNT3, TOM1L2, TOMM20, TP53BP1, TPBG, TPP1, TPRG1L, TRABD2B, TRAF5, TRAF6, TRAPPC11, TREM2, TRH, TRIM14, TRIM15, TRIM49D1, TRIM54, TRIM6, TRIML1, TRIP12, TRMT11, TRMT2B, TRPC1, TRPC4AP, TRPC7, TRPV3, TRRAP, TSG101, TSHB, TST, TTC7B, TTLL9, TUBA1A, TUBA3C, TUBA4A, TUBA4B, TUBB1, TUBB2B, TUFT1, TUT4, TWF2, TWIST1, UBA5, UBA52, UBB, UBC, UBE2D4, UBE2J2, UBE2L3, UBE2O, UCP2, UFL1, ULK1, UNC13D, UNK, UPF3A, USP18, USP47, USP5, USP7, USP9Y, UVRAG, VAMP3, VASH1, VAX2, VCL, VDAC2, VDAC3, VEZF1, VMP1, VPS35L, VPS39, VPS4B, VSIR, VTA1, VWC2L, WAC, WARS1, WAS, WASF2, WDHD1, WDPCP, WDR43, WDR55, WDR81, WEE1, WNT1, WNT2B, WNT4, WNT7B, XAB2, XIAP, XPNPEP2, YBX1, YWHAG, YWHAZ, ZC3H12A, ZCRB1, ZDHHC13, ZEB1, ZEB2, ZFP36L2, ZIC3, ZMYND8, ZNF366, ZNF488, ZNF534, ZNF705A, ZP3, ZWINT

Column: mmc5.xlsx-h_all_v2022_1_Hs_symbols-Unnamed_146
Genes (1318): A2ML1, ABCA1, ABCC1, ABCC11, ABCC3, ABCD1, ABHD12, ABHD6, ABHD8, ABLIM3, ABO, ACAD8, ACADM, ACE, ACER1, ACP3, ACP6, ACSF2, ACSM4, ACTL6B, ACTN3, ACTR6, ACVRL1, ADAMTS13, ADAMTSL5, ADCK5, ADD3, ADGRB1, ADGRD2, ADGRE3, ADIPOQ, ADIPOR1, ADNP, ADORA2A, ADORA2B, ADRA1A, ADRA2A, ADRA2B, ADRB3, AEBP2, AFF4, AGA, AGER, AGO4, AGRP, AGT, AGTR2, AHSP, AIRE, AKAP5, AKIRIN1, AKR1C1, AKR1C2, ALDH3B2, ALDH6A1, AMBRA1, AMELX, AMN1, AMT, ANAPC2, ANAPC4, ANAPC7, ANG, ANGPT2, ANK3, ANKLE1, ANKRD53, ANO3, ANXA1, ANXA13, ANXA4, AOC1, AP4E1, APLNR, APOC1, APOE, APOL1, APOL3, APP, APRT, AQP1, AQP2, AR, ARAP1, ARHGAP17, ARHGAP4, ARHGAP5, ARHGDIB, ARHGDIG, ARHGEF28, ARHGEF7, ARLN, ARMC8, ARRB2, ASAP2, ASB9, ASCL1, ATF4, ATG5, ATL2, ATN1, ATP13A3, ATP13A5, ATP1A1, ATP1A2, ATP1B3, ATP2A3, ATP2B1, ATP5F1C, ATP6V0C, ATP6V0E2, ATP6V1G2, ATP8B1, ATXN7L3, AUH, AURKB, AUTS2, AZIN2, B4GALT1, B4GALT3, BAD, BANK1, BAP1, BAZ2A, BBS1, BBS7, BCAS3, BCL10, BCL2, BCL2L1, BCO2, BCR, BDKRB1, BECN1, BECN2, BEST1, BEST2, BGLAP, BHLHA15, BICD2, BIRC5, BLM, BLNK, BLOC1S4, BLOC1S6, BLZF1, BMP2, BMP4, BMP7, BMPR1A, BMX, BRCA1, BRD8, BRINP1, BRMS1L, BRSK2, BTK, C1QTNF1, C1QTNF3, C1QTNF4, C1orf115, C21orf91, C3, CA4, CA7, CACNA1F, CACNA1G, CACNA2D2, CACNB4, CACUL1, CALCRL, CALHM1, CAMK1, CAMLG, CAMSAP2, CANT1, CAPN1, CAPZA1, CAPZA2, CAPZA3, CASP2, CASS4, CAV1, CAV3, CBLB, CBLC, CBLN1, CBX5, CCBE1, CCDC116, CCL20, CCL23, CCL4, CCN3, CCN6, CCNB2, CCND3, CCNE1, CCR6, CCR7, CCR8, CCT5, CD14, CD200R1, CD244, CD276, CD300LG, CD38, CD40LG, CD47, CD5L, CD74, CD86, CD96, CDC20B, CDC26, CDC42, CDC42EP4, CDH1, CDK14, CDK19, CDK5R1, CEMIP, CENATAC, CENPK, CENPU, CEP104, CEP135, CEP192, CEP41, CEP78, CERS2, CFAP206, CFAP52, CHD7, CHIA, CHML, CHMP1B, CHMP2B, CHMP4A, CHP1, CHP2, CHRM1, CHRNB4, CHUK, CLASP1, CLCA2, CLCN2, CLCN5, CLCN7, CLDN1, CLDN18, CLDN25, CLDN5, CLDN6, CLEC14A, CLEC7A, CLIP1, CLIP3, CLK4, CLN3, CLP1, CLTA, CLTRN, CNGB1, CNTN1, CNTN2, COCH, COG5, COMMD3, COPE, COPS5, COX5A, COX6A2, COX6B1, COX6B2, COX7B2, CPEB4, CPM, CPNE5, CRABP2, CRB1, CRB2, CREB1, CREB3L3, CRHR1, CRIM1, CRK, CRLF1, CRLS1, CRX, CRYBB1, CSDE1, CSF2, CSNK1A1, CSNK2B, CST3, CTNNB1, CTTNBP2, CUX1, CXCL12, CXCL3, CXCR2, CXCR4, CYCS, CYFIP1, CYLD, CYP19A1, CYP1A1, CYP1B1, CYP26C1, CYP2C8, CYP4F12, CYP4F2, CYTH1, DAB2, DACT1, DAG1, DAPK3, DAZAP1, DCLK2, DCLRE1A, DCSTAMP, DCT, DCTN3, DCX, DDI2, DDOST, DDX20, DDX60, DEAF1, DENND1C, DENR, DGKQ, DHFR, DHH, DHX30, DIP2B, DISC1, DKC1, DKK4, DLAT, DLG2, DLG3, DLX3, DNAH17, DNAI1, DNM2, DNMT1, DOC2B, DOCK1, DPEP1, DPP4, DRC2, DRC9, DRD2, DROSHA, DST, DTNBP1, DTWD2, DUOXA1, DUSP15, DUSP9, DVL2, DYM, DYRK1A, DYSF, E2F1, E2F4, ECD, EDEM2, EDN1, EFNA2, EFNA5, EFNB2, EGFR, EGR1, EIF2AK4, EIF3C, EIF4A3, EIF4G1, ELAC2, ELSPBP1, EML1, EMP2, ENPP2, ENPP7, ENTPD6, ENY2, EPHA1, EPHA2, EPHA5, EPHB2, EPN2, EREG, ERFE, ERN1, ESPN, ESYT1, ETF1, ETV1, EVX1, EXO1, EXOSC10, EXOSC2, EXOSC5, EXOSC6, EXT1, F2R, F2RL1, F7, FABP5, FANCM, FASLG, FAT3, FBXL14, FBXL3, FBXO11, FBXO5, FBXO7, FCGR2B, FDX1, FEN1, FERMT1, FFAR1, FGF10, FGF13, FGF21, FGF9, FGR, FHL1, FITM2, FKBP1A, FLNA, FLOT2, FLRT3, FMN2, FMNL3, FMR1, FOLR2, FOXC1, FOXJ2, FOXO1, FOXO3, FOXR1, FOXR2, FRMPD3, FUT1, FUZ, FXR1, FZD1, FZD10, GAB2, GABARAPL2, GABBR1, GAK, GAL, GALNT3, GALR3, GAPDHS, GARIN1B, GARIN5A, GAS2L3, GCG, GCNT4, GDF2, GDNF, GGH, GH1, GHITM, GHRH, GHSR, GIPR, GJA4, GJA5, GJA9, GJD3, GLI3, GLRA1, GNAI2, GNAT1, GNG10, GNG11, GNG12, GNG8, GNGT2, GNPTG, GOLGA8N, GPER1, GPLD1, GPR137, GPR33, GPR37L1, GPR39, GPR4, GPRC5B, GPSM1, GRAMD4, GRB10, GREM1, GRHL2, GRIK2, GRIN2B, GRIN2D, GRM2, GRN, GRPEL1, GRSF1, GSK3B, GSN, GSPT1, GSTA3, GSTP1, GTF2B, GUCA1ANB-GUCA1A, H2AC14, H2AC19, H2AC25, H2BC12, H3-3A, H3C12, H3C14, H3C2, H4C15, H4C2, H4C4, H4C9, HACE1, HADHA, HAMP, HAVCR1, HCK, HDLBP, HECTD1, HECW2, HES5, HFE, HHIP, HIF1A, HIPK2, HLA-DOA, HLA-DPA1, HLA-DRB3, HLA-DRB4, HLA-F, HMGB2, HNMT, HNRNPU, HOMER1, HOXA6, HOXC10, HOXD3, HPX, HRAS, HS3ST3B1, HSD11B2, HSD17B4, HSP90AB1, HSPA1B, HSPA5, HTR2A, HTR2C, HTR7, HUS1, HUS1B, IBTK, IDI2, IFI27L1, IFNA1, IFNA5, IFNB1, IGF1, IGF2, IHH, IKBKB, IKBKE, IL10, IL10RA, IL12B, IL17RD, IL18RAP, IL1B, IL1R2, IL2, IL21, IL22, IL27RA, IL33, IL4, IL4R, IL5, IL9, ILK, INCENP, ING3, INHBA, INO80D, INS, INSM1, INSYN1, ISY1, ITCH, ITGA2, ITGA5, ITGB3, ITIH2, ITPR3, IVD, JAGN1, JAK1, JAK3, JMJD6, JSRP1, JUND, JUP, KAT2B, KATNAL1, KCNB1, KCND1, KCNE1, KCNG1, KCNH1, KCNK15, KCNMA1, KCNN4, KCTD11, KDF1, KDM2B, KDM4A, KDM6B, KIF19, KIF5B, KITLG, KLF12, KLF5, KLHL17, KMT2A, KMT2D, KMT5A, KNDC1, KRT25, KRT34, KRT6A, KRT76, KRTAP4-6, KRTAP5-2, LAMP2, LARP1, LATS1, LCK, LCN6, LCN9, LCP2, LEP, LHB, LHX4, LIMK1, LIN9, LMAN1, LMCD1, LMO1, LMTK2, LOX, LOXL2, LPAR3, LRP1, LRP2, LRP8, LRRC2, LRRK2, LRTM2, LTF, LUM, LY96, LZTR1, MACROH2A2, MAFK, MAN1B1, MAN2B1, MAOB, MAP1A, MAP2K7, MAP3K12, MAP3K7, MAP3K9, MAPRE1, MAPT, MARCHF7, MARCKS, MARF1, MARK2, MAS1, MASTL, MCHR2, MDK, MDM2, MDN1, MED1, MED11, MED15, MEF2C, MEIOC, MET, METTL16, MIA, MIA2, MICB, MIMS2, MLEC, MLLT3, MMP12, MMP13, MMP14, MMP16, MMP28, MMP9, MPP2, MRC1, MRE11, MRM2, MRPS11, MRPS30, MSN, MSX1, MT1G, MT3, MTA3, MTBP, MTG2, MTLN, MTOR, MTPAP, MTRR, MTTP, MTUS2, MX2, MYO1G, MYO1H, MYSM1, N4BP2, NAAA, NCBP2, NCF1, NCKAP1L, NCOA6, NCOR1, NCS1, NCSTN, NDEL1, NDST1, NDUFB1, NDUFC2, NDUFS1, NDUFS3, NDUFS8, NDUFV2, NEDD4, NEDD9, NEMP1, NF2, NFATC2, NGFR, NHERF1, NHLH2, NIBAN2, NKAPL, NKX6-1, NLE1, NLN, NLRP6, NLRP7, NME4, NME5, NOG, NOL3, NOS1, NOS1AP, NOS3, NOTCH1, NPHP4, NPM3, NPR1, NR1D1, NR2F2, NR4A2, NRIP1, NRP1, NSMCE4A, NUDT16, NUDT8, NUP43, NUP54, NUS1, OASL, OBSL1, OGT, OLIG3, OMA1, OOEP, OPRK1, OR10J5, OR12D2, OR2M4, OR2T10, OR2T12, OR51F1, OR8D4, OR9Q2, ORMDL3, OSR1, OSTC, OTX1, OXTR, P2RX1, P2RX7, P2RY1, P2RY12, PABPC1, PADI4, PAFAH1B1, PAH, PALLD, PAN3, PANX1, PAQR3, PARD6G, PARL, PARP9, PATL2, PAX6, PAX8, PBX1, PBX3, PC, PCDH17, PCDHGC4, PCK2, PCNT, PCSK9, PCYT1A, PDE3A, PDE4D, PDGFB, PDGFC, PDK4, PDPK1, PEAK3, PER1, PFKFB1, PFN3, PFN4, PHB2, PHEX, PHIP, PHOX2B, PIK3C2B, PIK3CB, PIK3R1, PIK3R2, PIK3R4, PIK3R6, PIKFYVE, PIP4P1, PITPNC1, PITX1, PIWIL2, PIWIL3, PKD2, PKDCC, PKHD1, PLA2G10, PLA2G2D, PLA2G4C, PLA2G4F, PLA2R1, PLAAT2, PLCG2, PLCH1, PLD2, PLEC, PLEKHG2, PLG, PLK1, PLOD3, PLPP4, PLPP7, PLS1, PLXNB1, PLXND1, PML, PMM1, PNP, POGLUT1, POLD1, POLG, POLR1E, POLR2H, POU3F2, PPARD, PPARG, PPARGC1A, PPARGC1B, PPP1R3C, PPP1R42, PPP2R5D, PPP3CB, PPP3R1, PPP4C, PPP4R3B, PPT2, PRAG1, PRAP1, PRDM11, PRDM13, PRDM8, PRDX5, PRELID1, PRELP, PRKAA1, PRKAG3, PRKAR2A, PRKAR2B, PRKCD, PRKCE, PRKCG, PRKCI, PRKG1, PRKN, PRLH, PRMT1, PROX1, PRPF31, PRPS1L1, PRR5, PSD3, PSEN1, PSMB10, PSMB11, PSMB3, PSMC2, PSMC3, PSMD10, PSMD7, PTEN, PTGDR, PTGDR2, PTGDS, PTGES2, PTGFR, PTGIS, PTGR2, PTGS2, PTHLH, PTK2, PTK2B, PTN, PTP4A3, PTPN11, PTPN2, PTPN6, PTPRJ, PTPRM, PYCARD, QARS1, RAB14, RAB17, RAB18, RAB1A, RAB27A, RAB3GAP1, RAB3IL1, RAB44, RAB5B, RAB6D, RAB7B, RABL2B, RAC1, RADIL, RAE1, RAF1, RAG2, RALA, RALB, RANBP2, RAP2C, RARA, RARG, RASAL3, RASGRF2, RASGRP4, RASIP1, RBFOX2, RCC1L, RCHY1, RDH10, RELN, RET, RFPL1, RGCC, RGR, RGS1, RHBG, RHOD, RHOQ, RIMS1, RIPK1, RIT2, RNF10, RNF145, RNF157, ROBO3, RPIA, RPL23A, RPL26, RPL36AL, RPL39, RPP25, RPP38, RPS28, RPS3, RPS4Y1, RPS6KB1, RTKN, RXFP1, S100A6, S1PR3, SAA1, SACK1D, SASH1, SAXO1, SAXO6, SCAF4, SCAP, SCARB2, SCN2B, SCUBE1, SDC1, SDC4, SDCBP, SDHAF2, SEC23IP, SECISBP2, SELENON, SEMA3B, SEMA3E, SEMA4C, SEMG2, SEPHS1, SERP1, SERPINB10, SERPINB2, SERPINB3, SETD6, SETDB1, SFRP1, SFTPD, SGK2, SH3BP4, SH3GL2, SH3GL3, SHISA7, SHOC1, SIGIRR, SIX1, SKA3, SLC12A3, SLC12A6, SLC12A8, SLC17A8, SLC1A6, SLC22A1, SLC22A2, SLC23A1, SLC25A12, SLC25A14, SLC25A20, SLC26A5, SLC33A1, SLC36A4, SLC38A7, SLC39A10, SLC39A11, SLC39A12, SLC39A5, SLC43A1, SLC45A3, SLC47A2, SLC4A11, SLC4A8, SLC51B, SLC5A5, SLC6A11, SLC6A19, SLC6A9, SLC8A2, SLCO4C1, SLIT1, SLX1B, SMAD3, SMARCA2, SMARCD1, SMCR8, SMOC1, SMPD3, SNAI2, SNAP29, SNCA, SNCAIP, SNCB, SNRPB, SNRPD1, SNRPF, SNX6, SOCS5, SOD1, SOX4, SOX6, SPAM1, SPART, SPDEF, SPECC1, SPEM1, SPG11, SPO11, SPOUT1, SPTBN2, SRC, SRF, SRGAP2C, SRGAP3, SRP14, SRRM2, SRSF6, SSB, SSBP3, SSH2, SST, ST8SIA1, STAC, STARD13, STAT2, STAT3, STIM1, STING1, STOM, STON1, STRC, STX3, STX8, SUCLA2, SUZ12, SYK, SYNGR2, SYT12, SYT3, TAF1, TAF10, TAF5, TAF7, TAL1, TAMM41, TAP2, TAS2R20, TBC1D10A, TBC1D10C, TBC1D30, TBX5, TCAP, TCIRG1, TDRD10, TDRD12, TENT4A, TENT4B, TENT5B, TERT, TFAP2A, TFAP2B, TGFB1, TGFB2, TGFBR2, TH, THEM5, THNSL2, THOC1, TIA1, TIMM21, TIMP1, TINF2, TLN1, TLR9, TM7SF3, TMC1, TMEM109, TMEM186, TMEM74, TMIGD2, TMIGD3, TMOD3, TMPRSS11E, TMPRSS6, TNF, TNFAIP3, TNFAIP6, TNFRSF1B, TNFSF15, TNFSF18, TNKS, TNNT2, TNNT3, TNXB, TOMM7, TOMM70, TP53, TP53BP1, TPM1, TPP1, TPP2, TPPP, TRAF6, TREM2, TRH, TRIAP1, TRIB3, TRIM21, TRIM23, TRIM39, TRIM40, TRIM62, TRIM72, TRPA1, TRPC1, TRPC3, TRPM1, TRPM2, TRPM4, TRPM5, TRPV2, TRPV4, TSC2, TSLP, TSPAN17, TSPO, TTC36, TTLL12, TTLL3, TUB, TUBA1C, TUBA3D, TUBGCP6, TUSC2, TWF1, TWIST1, TXNDC17, TYRO3, UACA, UBB, UBE2V1, UBIAD1, UBR4, UCN, UCP1, UCP3, UFL1, UGCG, UGP2, UMOD, UNC13A, UNC45A, UNC5CL, UPF1, UQCR11, USH1G, USP21, USP22, VAMP2, VAMP8, VEGFA, VEGFD, VIPR1, VPS16, VPS18, VPS26A, VPS41, VPS45, VSIR, WAC, WASHC2C, WASHC3, WBP11, WDFY2, WDR59, WDR76, WFS1, WHRN, WIPF2, WNT11, WNT2, WNT3, WNT3A, WNT9A, XCL1, XIRP2, YEATS4, YKT6, YPEL5, YTHDF2, ZACN, ZBTB43, ZBTB7B, ZDHHC3, ZFP3, ZFPM1, ZMPSTE24, ZNF268, ZNF578, ZNF675, ZNHIT6, ZRANB3
